Source: Rummagene, which extracts columns of genes from supplementary tables. Genes are given as human symbols even where the study used another organism, and not in the table's order.

Genes (5): AKT1, CTNNB1, KRAS, PIK3CA, STK11
Column: v1.xml-Table_4-Unnamed_0

Paper: PMC4120439
